Source: Rummagene, which extracts columns of genes from supplementary tables. Genes are given as human symbols even where the study used another organism, and not in the table's order.

Genes (15): PDCD1LG2, CTLA4, ICOS, SMAD2, VTCN1, CD276, CD28, GAPDH, SMAD4, SMAD3, CD80, TP53, CEBPB, CD86, ICOSLG
Column: oncotarget-07-67196-s004.docx-0-Gene
Caption: PD-1 genes were amplified from the cDNA samples with the primer pairs listed in **Supplementary Table S6**

Paper: PMC5341868
